Paper: PMC11394557
Source: Rummagene, which extracts columns of genes from supplementary tables. Genes are given as human symbols even where the study used another organism, and not in the table's order.

Column: diagnostics-14-01993.nxml-Table_3-Parameter_pg_mL
Genes (5): GFAP, IL10, NEFH, S100B, UCHL1
